Paper: PMC11936753
Source: Rummagene, which extracts columns of genes from supplementary tables. Genes are given as human symbols even where the study used another organism, and not in the table's order.

Column: Table_4.xlsx-1wayanova-corrected-withfc-Unnamed_76
Genes (141): GLDC, RAB24, CENPB, PCSK1, ZC3H7B, DUSP26, THSD7A, HPCA, PPP1R2, SNCB, LRRC8B, MADD, H4C12, TNNT1, PGBD1, H4C9, PSMA5, PRKX, EGR3, ID2, SFXN1, SUMO1, PNCK, TXN, PEX5, STMN1, H3C6, BAG1, AP2S1, PDE1A, KCNA6, TTC12, NKIRAS1, THRAP3, RASGRP2, H4C4, EGR1, ING2, STMN2, NECAP1, FABP3, HTR2A, HNRNPH1, EGR2, H3C4, NEUROD2, RALYL, IGSF11, MYL9, H4C11, RAB11FIP2, FARP2, GNG2, COQ10B, PRDM16, DHX16, CREB1, ISL1, CCN2, KIF1A, H3C7, RBMX, TAX1BP1, SPECC1, COX5A, SCHIP1, IL22RA1, RASGRP4, TUSC1, COTL1, SENP5, GADD45G, ITGA9, SRSF5, DNAJB1, GUCY1A1, DUSP1, DUSP6, EYA1, TMSB10, CAMK2N1, DVL3, SLC35D3, STX1B, PCDHB6, FOS, DOK4, TOMM70, GABARAPL2, MGLL, MOBP, POLR1D, ASCC3, PGAM2, ERH, NR4A1, KTN1, LYPD1, PKIB, SLC2A13, SPRED3, PDYN, POP5, UBB, GNG13, CAMK4, CRYM, GPR88, SRP14, EEF1A2, NENF, PAK1, RPRM, NUP54, GNAL, RPL23, POLQ, KLHL12, SYNPR, CCK, DRD2, PKIG, HECTD1, ARHGDIG, KCNK2, H3C10, SLC12A1, TTC9B, H3-3B, DOCK9, TMPO, NDUFA3, H4C2, SP9, H1-2, EML2, CIB2, LAMP2, RPL32, GNAO1, ATP6V0A2

Column: Table_5.xlsx-Dataset_2-Unnamed_65
Genes (99): PKIB, COX5A, ISL1, DHX16, PRKX, TMSB10, DUSP1, CCK, STMN1, RASGRP2, EGR2, ITGA9, MOBP, PGBD1, IGSF11, TNNT1, MYL9, IL22RA1, ERH, SFXN1, POP5, HPCA, CRYM, CCN2, COQ10B, PDYN, STMN2, CAMK2N1, DOK4, KTN1, SYNPR, SRP14, COTL1, GPR88, NR4A1, ASCC3, ID2, PSMA5, TXN, LAMP2, H4C9, AP2S1, DVL3, DNAJB1, EYA1, H3-3B, RPRM, EGR3, FARP2, NKIRAS1, SLC2A13, NDUFA3, FABP3, NEUROD2, H1-2, DRD2, SCHIP1, BAG1, FOS, TTC12, NENF, H4C12, H4C2, RALYL, SLC35D3, DUSP6, GADD45G, KLHL12, GNG13, PCSK1, PNCK, NUP54, RPL32, PDE1A, TAX1BP1, RAB24, RBMX, GUCY1A1, GNG2, TTC9B, ING2, LRRC8B, RASGRP4, STX1B, POLR1D, POLQ, EGR1, GNAL, SRSF5, KCNA6, TUSC1, CIB2, PPP1R2, SUMO1, KIF1A, SP9, TMPO, H4C11, THSD7A

Column: Table_6.xlsx-Dataset_3-Unnamed_65
Genes (47): RPL23, H1-2, HNRNPH1, CREB1, H4C11, H3C6, H3C4, H4C4, PGAM2, ARHGDIG, DUSP26, HTR2A, H4C12, SRSF5, IL22RA1, DUSP6, PNCK, UBB, ZC3H7B, KCNA6, HECTD1, MGLL, EML2, DNAJB1, TOMM70, PDYN, SYNPR, PRKX, H3C10, H4C2, NUP54, DVL3, WT1, CENPB, SENP5, CAMK4, NEUROD2, PCSK1, H4C9, GNAL, EEF1A2, GNAO1, LYPD1, GABARAPL2, H3C7, RAB11FIP2, NECAP1

Column: Table_7.xlsx-Dataset_4-Unnamed_65
Genes (56): RPL32, BAG1, ATP6V0A2, MADD, KCNK2, MYL9, ERH, PDYN, DOCK9, KIF1A, LRRC8B, H3C4, POLQ, SRSF5, PPP1R2, GUCY1A1, KLHL12, FARP2, RASGRP4, IL22RA1, TMPO, POP5, KTN1, STX1B, MGLL, PEX5, ASCC3, GLDC, FABP3, NECAP1, H3C10, CREB1, SLC12A1, SPRED3, ING2, TUSC1, RAB24, COTL1, PCSK1, THRAP3, SYNPR, PGBD1, H4C4, GNAO1, ITGA9, RAB11FIP2, PAK1, PDE1A, DOK4, H3C6, SUMO1, CRYM, TAX1BP1, PRDM16, CAMK2N1, H4C11

Column: Table_8.xlsx-Dataset_5-Unnamed_65
Genes (81): ISL1, SPECC1, GABARAPL2, PRDM16, DOCK9, COTL1, KCNK2, SLC12A1, FOS, HNRNPH1, GUCY1A1, IL22RA1, GNG2, PEX5, DUSP26, PSMA5, EGR2, NDUFA3, SRP14, NENF, HPCA, SLC35D3, WT1, TTC9B, KCNA6, HECTD1, AP2S1, RASGRP2, EML2, EYA1, SPRED3, PDYN, SFXN1, SP9, PPP1R2, TNNT1, DRD2, CCK, DOP1B, POLR1D, RPL23, STMN2, ARHGDIG, GNG13, TTC12, ID2, NR4A1, RALYL, DUSP1, RBMX, PKIG, RPRM, LAMP2, SUMO1, STMN1, RAB24, POLQ, EGR1, CCN2, GPR88, PKIB, EEF1A2, PAK1, SCHIP1, NKIRAS1, CIB2, ATP6V0A2, LYPD1, GADD45G, TXN, CAMK4, GLDC, COX5A, THRAP3, SNCB, PCDHB6, MADD, TMSB10, SLC2A13, HTR2A, PGAM2
